Paper: PMC7202060 (part 3 of 3)
Source: Rummagene, which extracts columns of genes from supplementary tables. Genes are given as human symbols even where the study used another organism, and not in the table's order.

Column: EMBR-21-e49248-s005.xlsx-Sen_core_sig_dif_expressed-ENSEMBL_Gene_ID; EMBR-21-e49248-s005.xlsx-Sen_core_sig_dif_expressed-gene_symbol
Caption: were modulated upon overexpression of MCAK and Kif2b in elderly cells (Appendix Fig S3, **Dataset EV3**)  Dataset EV3  Click here for additional data file
Genes (24): ATOSB, B4GALT7, CCND1, CHMP5, DGKA, DYNLT3, EFNB3, GBE1, GSTM4, KLC1, MEIS1, NFIA, PATZ1, PDLIM4, PLK3, PLXNA3, SMO, SPATA6, TMEM87B, TOLLIP, UFM1, USP6NL, ZBTB7A, ZC3H4

Column: EMBR-21-e49248-s004.xlsx-Description-Unnamed_1
Caption: gene expression profile. From a custom list of senescence and SASP‐related genes (Fig 3G; **Dataset EV2**)  Dataset EV2  Click here for additional data file
Genes (130): ADIPOQ, AGRP, ANG, ANGPT2, AREG, AXL, BDNF, BMP4, BMP6, BTC, CCL1, CCL11, CCL13, CCL15, CCL16, CCL17, CCL18, CCL19, CCL2, CCL20, CCL22, CCL23, CCL24, CCL25, CCL26, CCL27, CCL28, CCL3, CCL4, CCL5, CCL7, CCL8, CDKN1A, CDKN2A, CNTF, CSF1, CSF2, CSF3, CX3CL1, CXCL1, CXCL11, CXCL12, CXCL13, CXCL2, CXCL3, CXCL5, CXCL6, CXCL9, EGF, EGFR, FAS, FGF2, FGF4, FGF6, FGF7, FGF9, FLT3LG, GDNF, GLB1, HGF, ICAM1, ICAM3, IFNG, IGF1, IGF1R, IGFBP1, IGFBP2, IGFBP3, IGFBP4, IGFBP6, IGFBP7, IL10, IL11, IL12A, IL12B, IL13, IL15, IL16, IL17A, IL1A, IL1B, IL1R1, IL1RN, IL2, IL2RA, IL3, IL33R, IL4, IL5, IL6, IL6R, IL6ST, IL7, KITLG, LEP, LMNB1, LTA, MIF, MMP1, MMP10, MMP12, MMP3, MST1, NGF, NTF3, NTF4, OSM, PDGFB, PGF, PIGF, PLAU, PLAUR, TGFB1, TGFB3, THPO, TIMP1, TIMP2, TNF, TNFRSF10C, TNFRSF10D, TNFRSF11B, TNFRSF18, TNFRSF1A, TNFRSF1B, TNFSF14, TNFSF18, TYRO3, VEGFA, VEGFD, XCL1

Column: EMBR-21-e49248-s004.xlsx-Data_SASP_dif_exp-Ensembl_Gene_ID; EMBR-21-e49248-s004.xlsx-Data_SASP_dif_exp-gene_symbol
Caption: gene expression profile. From a custom list of senescence and SASP‐related genes (Fig 3G; **Dataset EV2**)  Dataset EV2  Click here for additional data file
Genes (31): AXL, BMP4, BMP6, CCL26, CCL5, CDKN1A, CDKN2A, CNTF, CXCL3, CXCL8, FAS, FGF2, FGF7, FGF9, ICAM1, IGFBP3, IGFBP4, IL12A, IL1A, IL6, KITLG, LMNB1, MMP1, MMP12, NGF, NTF3, TIMP1, TNFRSF10D, TNFRSF18, TNFRSF1A, TNFRSF1B
